Paper: PMC12450348
Source: Rummagene, which extracts columns of genes from supplementary tables. Genes are given as human symbols even where the study used another organism, and not in the table's order.

Column: bbaf484.nxml-Table_3-Gene_Allele
Genes (10): AADAC AGBL4 CYP2C19 CYP2E1 NAT2 NR1I2 RIPOR2 TEAD1 UGT1A1 VDR

Column: supplementarytable4_bbaf484.docx-0-Gene
Genes (6): AADAC AGBL4 CES1 CUX2 RIPOR2 SLCO1B1

Column: supplementarytable5_bbaf484.docx-0-Gene
Genes (7): BACH1 CYP2B6 CYP2C19 CYP7A1 MAFK NR1I2 UGT1A1

Column: supplementarytable6_bbaf484.docx-0-Gene
Genes (6): ABCB1 CNTN5 CYP3A4 RFX4 SLCO1B1 UGT1A1
